Paper: PMC6740011
Source: Rummagene, which extracts columns of genes from supplementary tables. Genes are given as human symbols even where the study used another organism, and not in the table's order.

Column: 40425_2019_695_MOESM6_ESM.xlsx-Sheet1-Antibody
Caption: panel was set up consisting of lineage markers (CD45, CD14, TCRγδ, CD3, CD4, CD8, CD5**6**)  Table S3. List of antibodies, their clone information and heavy metal tags used in the staining panel for CyTOF. (XLSX 12 kb)
Genes (19): B3GAT1, CCR7, CD14, CD27, CD28, CD38, CD4, CD69, CD8A, ENTPD1, ICOS, IL7R, ITGA1, ITGAE, KLRB1, KLRG1, NCAM1, PTPRC, TIGIT
